Paper: PMC10911917
Gene lists read by software from the paper's tables and supplementary files (Rummagene). Names were converted to human gene symbols, whatever the organism studied; row order is not kept.

Column: oyad341_suppl_supplementary_material.docx-0-Genes
Genes (36): BCL6, BRD4, BAP1, BRIP1, BRCA1, CDH1, CARD11, ARID1B, ARAF, ATRX, AURKA, BRAF, ARID2, CCND2, BRCA2, AR, BLM, ABL1, BCOR, ALK, APC, ATR, CCNE1, CDK4, AKT1, ASXL1, ARID1A, VHL, AURKB, CCND3, ATM, CCND1, BCL2, AKT3, AKT2, BARD1

Column: oyad341_suppl_supplementary_material.docx-0-Genes_1
Genes (36): FOXA1, CREBBP, CTNNB1, CHEK1, EGFR, FBXW7, WT1, CHEK2, FAT1, FANCC, FANCA, GATA3, CSF1R, DICER1, FLT4, FLT1, EZH2, CEBPA, FLT3, FLCN, ERBB4, DDR2, FGFR3, FGFR2, CDKN2B, EPHA3, DNMT3A, CDKN2A, CDK6, FGFR4, ERBB3, CDKN1B, ESR1, ETV6, ERBB2, FGFR1

Column: oyad341_suppl_supplementary_material.docx-0-Genes_2
Genes (36): MAP2K4, KDM5A, MET, IDH1, MAP2K1, GNAS, KDR, KRAS, MSH6, MTOR, MEN1, MLH1, HRAS, MPL, MRE11, JAK3, JAK1, MCL1, GNAQ, KDM6A, IDH2, MDM4, XPO1, GNA11, MITF, KIT, HNF1A, KMT2D, KEAP1, IGF1R, KMT2A, JAK2, GLI1, MAP3K1, MDM2, MSH2

Column: oyad341_suppl_supplementary_material.docx-0-Genes_3
Genes (36): POLD1, PMS1, NPM1, MYD88, NOTCH2, NOTCH1, NTRK3, MUTYH, MYCN, PALB2, PRDM1, NTRK1, MYCL, NF1, NRAS, PRKAR1A, NFE2L2, POLE, MYC, PAX5, PTPN11, PDGFRA, NOTCH3, RAD50, NBN, PMS2, PTCH1, NF2, PTEN, U2AF1, NTRK2, PBRM1, PIK3R1, NSD1, PDGFRB, PIK3CA

Column: oyad341_suppl_supplementary_material.docx-0-Genes_4
Genes (34): SETD2, TERT, SOX9, SOX2, RICTOR, SRC, REL, SMAD4, TSC2, TP53, RNF43, TSC1, RAF1, SDHB, RB1, SUFU, RAD51, ROS1, SMO, SMARCA4, TET1, SDHD, STAG2, SMARCB1, RET, TET2, RARA, SMAD2, STK11, SF3B1, SUZ12, SOCS1, SPOP, RPTOR
